Paper: PMC4335459
Source: Rummagene, which extracts columns of genes from supplementary tables. Genes are given as human symbols even where the study used another organism, and not in the table's order.

Column: pgen.1004955.s009.docx-0-hgnc_symbol
Caption: Hardy Weinberg equilibrium (p < 1x10−6 in controls) leaving a total of 80 SNVs (**S4 Table**)  All 80 SNPs that were selected for validation in phase II.The adjusted p-values and residual deviance obtained in the pooled sequencing analysis is shown, along with location with respect to the nearby gene and the effect on the primary protein structure for coding SNPs.(DOCX)  Click here for additional data file
Genes (68): AMIGO3, ARIH2, ATG3, ATG4B, ATG4C, ATG7, ATP6V1G3, BTNL2, CALML5, CCL15, CCL24, CCL25, CD163, CD207, CD4, CD58, CD72, CHTOP, CREBBP, CSF2RB, CXCL2, CXCR1, EIF3A, GLT1D1, HERC2, HNF4A, IFNA16, IFNA8, IFNGR1, IFNGR2, IL12B, IL20RA, IL33R, IL36R, IL36RN, IL7, IRAK3, IRF8, KCTD20, LAMB1, MRPL23, NCOA1, NICN1, NLRC4, OTUD3, PLSCR1, POPDC3, PRKAA2, PRPF40A, PTPRC, QRSL1, RHPN2, RYR1, SDCBP, SLC22A23, SLC46A2, SPN, TATDN1, TBX21, TIA1, TLR1, TNFRSF10A, TNIP3, TNKS, TPSD1, ULK1, USP7, ZNF572

Column: pgen.1004955.s008.docx-0-gene
Caption: 18, p = 8.15x10−5 and NOD2 (no. of variants = 10, p = 9.03x10−6) (**S3 Table**)  Top 20 genes from the gene burden analysis of predicted functional variants showing the number of functional variant per gene, the sum of the z2 statistic and the p-value for association with CD.(DOCX)  Click here for additional data file
Genes (20): ATG16L1, ATG7, BTNL2, C1orf141, CARD9, CCL25, CCL4, DALRD3, EBI3, IL12B, IL33R, LCE3D, MIER1, NOD2, PDE4A, POPDC3, PREP, PTPRC, SAA2, ZNF572

Column: pgen.1004955.s006.xlsx-SNVs-gene
Caption: of minor allele frequency were retained, of which over half were low frequency (<5%, **S1 Table**)  A table showing all SNVs and insertion deletions that were identified in the discovery sequencing (phase I) and passed filtering (Materials and Methods).(XLSX)  Click here for additional data file
Genes (518): ABCC2, ACSL6, ADAD1, ADCY7, AKT1, AMIGO3, AMT, ANKZF1, ANXA5, APC, APEH, APP, ARFRP1, ARIH2, ARL6IP6, ART3, ATG10, ATG12, ATG13, ATG16L1, ATG2A, ATG2B, ATG3, ATG4A, ATG4B, ATG4C, ATG4D, ATG5, ATG7, ATG9A, ATG9B, ATP6V0A1, ATP6V1G3, AUP1, BACH2, BATF, BCL2L12, BEND3, BLTP1, BSG, BSN, BTNL2, C1QTNF1, C1orf141, C3orf62, CACNA1C, CACNA1S, CALML5, CAMK2G, CAMKV, CARD6, CARD9, CASP1, CAVIN1, CCDC122, CCDC71, CCL1, CCL13, CCL17, CCL18, CCL19, CCL2, CCL22, CCL23, CCL24, CCL25, CCL26, CCL4, CCL5, CCL8, CCNY, CCR1, CCR2, CCR3, CCR4, CCR5, CCR6, CCR7, CCR9, CCRL2, CD163, CD1C, CD2, CD207, CD247, CD28, CD3D, CD3E, CD3G, CD4, CD48, CD5, CD52, CD58, CD6, CD68, CD72, CD74, CD80, CD83, CD86, CD8B, CDC37, CDH1, CDH3, CDHR4, CDK12, CDKAL1, CDKN1B, CENPW, CEP43, CHTOP, CIBAR2, CLEC4G, CLK3, COBL, CREBBP, CREM, CSF2, CSF2RB, CSF3, CSF3R, CTSH, CUL2, CX3CL1, CXCL10, CXCL2, CXCL3, CXCL5, CXCL6, CXCL9, CXCR1, CXCR2, CXCR4, CXCR5, CXCR6, CYLD, DAG1, DALRD3, DBNL, DDC, DGKD, DLG5, DNAI4, DNAJC13, DQX1, DYNC1H1, EBI3, EDC3, EGR2, EIF3A, EMSY, ENOX1, ENPEP, EOMES, EPS15, ERBB2, ERBB3, ERBIN, ESRRG, ETV5, FABP2, FABP3, FBXL20, FBXO31, FGFR3, FIGNL1, FMO4, FPR2, GAB2, GABARAP, GABARAPL1, GABARAPL2, GAS2, GBP1, GCKR, GIMAP2, GIMAP4, GLIS3, GLT1D1, GMPPB, GNLY, GPR15, GPR31, GPX1, GPX4, GRAP2, GRB10, GRB7, GSDMB, GZMB, HAX1, HERC2, HNF4A, ICAM1, ICAM2, ICAM3, ICOSLG, IFNA1, IFNA10, IFNA13, IFNA14, IFNA16, IFNA17, IFNA2, IFNA21, IFNA4, IFNA5, IFNA6, IFNA7, IFNA8, IFNG, IFNGR1, IFNGR2, IFNL1, IHO1, IKZF1, IKZF3, IL10, IL10RA, IL12B, IL12RB1, IL12RB2, IL13, IL15, IL16, IL17A, IL17D, IL18, IL18R1, IL18RAP, IL19, IL1A, IL1B, IL1R1, IL1R2, IL1RAP, IL1RN, IL2, IL20RA, IL21, IL22, IL22RA1, IL22RA2, IL23A, IL23R, IL25, IL26, IL27, IL2RA, IL33, IL33R, IL36A, IL36B, IL36G, IL36R, IL36RN, IL37, IL38, IL4, IL4R, IL5RA, IL6, IL7, IL7R, IMPDH2, INKA1, INS-IGF2, INSL6, IP6K1, IQGAP1, IRAK3, IRF1, IRF2, IRF3, IRF8, IRGC, IRGM, ITGAX, ITLN1, JAK2, JUN, KCTD20, KDR, KIF23, KLHDC8B, KLHL20, LACC1, LAMB1, LAMB2, LAMP3, LBX2, LCE3D, LDB2, LIN28B, LRRK2, LUC7L2, LUZP2, LYRM4, MAGI3, MAP1LC3B, MAP2K6, MAP4K1, MAPK14, MAPK8, MAPT, MARCHF8, MBL2, MCM6, MED1, MIEN1, MIER1, MOV10, MRPL23, MRPS23, MST1, MST1R, MTOR, MTRES1, MTSS1, MYOF, NAA25, NAGLU, NAGPA, NCF4, NCOA1, NDUFAF3, NDUFB9, NEDD4L, NELL1, NEUROD2, NFATC2, NFKBIZ, NICN1, NKD1, NKX2-3, NLRC4, NLRP1, NNMT, NOD1, NOD2, NOTCH4, NR5A2, NRIP1, NSF, NSMCE2, OAF, OR10J1, ORMDL3, OTUD3, P4HA2, P4HTM, PAG1, PDE4A, PDIA3, PDLIM4, PDSS2, PDZK1, PDZK1IP1, PEX13, PHOX2B, PHTF1, PI4K2B, PIK3C3, PIK3R4, PLA2G1B, PLA2G2E, PLSCR1, PNMT, POPDC1, POPDC3, POU2F1, PPP1R1B, PPP2R2B, PRDM1, PREP, PRF1, PRKAA1, PRKAA2, PRKAR2A, PRKCQ, PRMT5, PRPF40A, PSMG1, PTGER4, PTPN1, PTPN2, PTPN22, PTPRC, PTX3, PUS10, PXT1, QRICH1, QRSL1, RAB11B, RAB3A, RAB3D, RACGAP1, RAF1, RALGAPA1, RB1CC1, REL, RFTN1, RHPN2, RIPK2, RNASET2, RNF114, RNF123, RNF130, RNLS, RSBN1, RSPH4A, RSPH6A, RTEL1, RTKN, RTN4IP1, RYR1, S100A13, SAA2, SAA2-SAA4, SAA4, SAMSN1, SBNO2, SCARB1, SCD5, SDCBP, SDCBP2, SELL, SHC1, SLA2, SLC11A1, SLC22A11, SLC22A23, SLC22A4, SLC22A5, SLC24A4, SLC25A20, SLC26A3, SLC2A13, SLC35A5, SLC46A2, SLC9A3, SMURF2, SNX30, SORCS2, SP110, SP140L, SPATA2, SPG21, SPN, SQLE, STAC2, STARD3, STAT4, STAT5A, STAT6, STK38, SUGT1, SYMPK, TATDN1, TBX21, TCAP, TCTA, TGFB1, TGFB2, TGM3, THPO, TIA1, TIPE3, TLR1, TLR5, TMEM86A, TNFAIP1, TNFAIP2, TNFAIP3, TNFRSF10A, TNFRSF1B, TNFRSF6B, TNFRSF8, TNFSF12-TNFSF13, TNFSF13, TNFSF15, TNIP1, TNIP3, TNKS, TONSL, TPSD1, TRAFD1, TRAIP, TRIB1, TRIM10, TYK2, UBA7, UBE2L3, UBE4A, UBXN11, ULK1, ULK2, ULK3, USP19, USP21, USP25, USP4, USP7, VCAM1, VPS28, VPS35, VWC2, WASHC5, WDR6, YES1, YWHAE, ZGPAT, ZNF300, ZNF365, ZNF572, ZPBP, ZPBP2

Column: pgen.1004955.s006.xlsx-indels-gene
Genes (166): ACSL6, ADCY7, ANXA5, APP, ARFRP1, ATG12, ATG13, ATG16L1, ATG3, ATG4A, ATG4C, ATG4D, ATG9A, ATG9B, ATP6V0A1, AUP1, BECN1, BEND3, BLTP1, BTNL2, C1orf141, CARD6, CCL20, CCL22, CCL25, CCR1, CCR4, CD163, CD1C, CD28, CD38, CD4, CD48, CD86, CDHR4, CDK12, CDKAL1, CEP43, CHTOP, CLK3, COBL, CREBBP, CREM, CTSH, CUL2, CXCR5, DALRD3, DDC, DNAJC13, DYNC1H1, ENO2, ENOX1, EOMES, EPS15, ERBIN, FABP2, FBXL20, FMO4, GABARAPL1, GLIS3, GLT1D1, GNLY, GPR31, GPX4, GRB10, GRB7, GZMB, HERC2, IFNA17, IFNA8, IFNG, IFNGR1, IL12RB2, IL18R1, IL18RAP, IL1R2, IL1RAP, IL2, IL20RA, IL2RA, IL33R, IL5RA, INKA1, IQGAP1, IRF1, JUN, KCTD20, KDR, KIF23, LAMB1, LRRK2, LUC7L2, MAGI3, MAPK14, MED1, MST1, MTRES1, MTSS1, NEDD4L, NEUROD2, NFATC2, NFKBIZ, NICN1, NLRC4, NOD2, NOTCH4, NR5A2, NRIP1, NSF, P4HA2, PDIA3, PEX13, PHTF1, PIK3C3, PIK3R4, PLSCR1, PRKAA1, PSMG1, PTPN1, PTPN22, PTPRC, RACGAP1, RALGAPA1, RB1CC1, RFTN1, RIPK2, RNASET2, RNF114, RSBN1, RSPH4A, RTN4IP1, RYR1, S100A13, SELL, SLC24A4, SLC2A13, SLC9A3, SMURF2, SQLE, STAT3, STAT4, SYMPK, TATDN1, TGFB1, TGFB2, THPO, TIA1, TIPE3, TLR1, TNFAIP3, TNFRSF10A, TNFRSF8, TNKS, TONSL, TPSD1, TRAFD1, TYK2, UBA7, UBE4A, ULK2, USP4, USP7, VCAM1, VPS35, WDR6, ZNF365
